Gene lists read by software from the paper's tables and supplementary files (Rummagene). Names were converted to human gene symbols, whatever the organism studied; row order is not kept.

Genes (6): ACAN, FABP4, GAPDH, ALPL, COL2A1, RUNX2
Column: cimb-47-00893.nxml-Table_1-Gene

Paper: PMC12651407
